Paper: PMC12091620
Gene lists read by software from the paper's tables and supplementary files (Rummagene). Names were converted to human gene symbols, whatever the organism studied; row order is not kept.

Column: cm9-138-1163-s001.docx-0-Gene_1
Genes (20): H4C11, CRYL1, PARP9, GPAT4, ODC1, RGS5, H2BC15, POLA2, UNC13C, ST6GALNAC5, CRISPLD2, ZKSCAN8, EHD4, TCERG1L, MKLN1, RIMBP2, ZC3H3, PTPRD, PLXNA4, ATP11A
